Paper: PMC11414505
Source: Rummagene, which extracts columns of genes from supplementary tables. Genes are given as human symbols even where the study used another organism, and not in the table's order.

Column: mmc1.xlsx-table_5-Table_5_256_overlapping_genes_between_aging_macrophage_autophagy_and_methylation-related_genes_and_DEGs
Genes (254): ADGRB1, AGAP2, AHCY, AKT3, AMBRA1, ANXA3, ANXA5, APC, ARAF, ARNT2, ATG2B, ATG4A, B2M, BAIAP3, BAK1, BAX, BCL11B, BCL2A1, BHMT, BIRC5, BRAF, BTRC, C1QA, C1QB, C1QC, CACNA1D, CALM1, CALM3, CALML3, CAMKK2, CASP1, CASP3, CASP4, CASP8, CCNA1, CCNA2, CCNB1, CCNB2, CD14, CD40, CD86, CDC25A, CDK1, CDK2, CDK4, CDK6, CDKN1A, CDKN2C, CDKN2D, CEBPB, CHEK1, CHEK2, CLIC4, COQ2, CTSB, CTSS, CX3CL1, CXCR4, DAPK2, DCLK1, DMC1, DRAM1, DUSP6, DYNC1I1, E2F2, E2F5, EFEMP1, EGFR, EIF4EBP1, ETS1, ETV1, ETV4, ETV6, FAS, FCGR1A, FCGR2A, FCGR2B, FCGR3A, FKBP1B, FLT3, FOXM1, FOXO4, G6PC3, GABARAPL1, GADD45A, GATA4, GBP2, GNAI3, GNS, GORAB, GOT1, GOT2, GPNMB, GRIA3, GRID1, GRM1, GTSE1, H1-2, H3-3A, H3-5, H3C10, H3C12, H3C7, H3C8, HCST, HDAC1, HIF1A, HIPK4, HLA-A, HLA-B, HLA-C, HLA-E, HLA-F, HMGA2, HOMER1, HOMER2, HOXA10, HOXA11, HOXA9, HPD, IGFBP3, IKBKB, IKBKE, IL10, IL1R2, IL24, IL2RB, IL4I1, IRS4, ITGB1, ITPR1, KMT2A, LACC1, LAPTM5, LDB1, LDHAL6A, LEF1, LGALS3, LIN9, LYZ, MAP1LC3A, MAP1LC3C, MAP2K1, MAPK1, MAPK10, MAPK11, MAPK13, MAPK3, MAPK8, MAPK8IP1, MAPK9, MAPKAPK2, MDH1, MEF2C, MMP9, MPO, MRAS, MSN, MYBL2, MYC, NAMPT, NAT1, NF1, NLK, NPC2, NRG3, NUPR1, OXSM, P4HB, PAX3, PAX7, PBX3, PCSK6, PDE11A, PDPK1, PER2, PIK3CB, PIK3R1, PINK1, PLAT, PLAU, PLK1, PLK2, PLK4, PPP3CA, PPP3CB, PPP3R1, PPP3R2, PRKAA2, PRKAG2, PRKAR1A, PRKCD, PRKCQ, PTCRA, PTK2, RAC2, RAG2, RB1CC1, RBL1, RGS19, RPTOR, RRAS, RRAS2, RRM2, RUNX1, RUNX1T1, RXRG, S100A4, S100A6, SDSL, SERPINA1, SERPINB5, SERPINE1, SERPING1, SGK2, SIX1, SKP2, SLC25A31, SLC25A4, SLC2A4, SLC45A3, SMAD1, SPI1, SPP1, SS18L1, SSX1, STEAP3, TCF3, TCF7, TCF7L1, TGFA, TGFB1, TGFBR1, TLX1, TMEM74, TNFRSF10B, TNFSF13B, TP53, TP53I3, TP73, TRAF3IP2, TRPV4, TSC1, TSPAN7, TXNIP, ULK1, ULK2, USP7, VAT1, VEGFA, VKORC1, WDFY3, ZBTB16, ZFP36L2

Column: mmc1.xlsx-table_6-Table_6_Top_100_genes_with_the_highest_connectivity_among_256_genes
Genes (100): AKT3, ANXA5, ARAF, B2M, BAX, BIRC5, BRAF, BTRC, C1QA, C1QB, C1QC, CASP1, CASP3, CASP8, CCNA1, CCNA2, CCNB1, CCNB2, CD14, CD40, CD86, CDC25A, CDK1, CDK2, CDK4, CDK6, CDKN1A, CDKN2C, CDKN2D, CEBPB, CHEK1, CHEK2, CTSB, CTSS, CXCR4, DUSP6, E2F2, E2F5, EGFR, EIF4EBP1, ETS1, FAS, FCGR1A, FCGR2A, FCGR2B, FCGR3A, FLT3, FOXM1, FOXO4, GADD45A, GATA4, GTSE1, HDAC1, HIF1A, IGFBP3, IKBKB, IL10, INS, ITGB1, LGALS3, LIN9, MAP1LC3A, MAP2K1, MAPK1, MAPK10, MAPK11, MAPK13, MAPK3, MAPK8, MAPK9, MMP9, MPO, MYBL2, MYC, NF1, PIK3CB, PIK3R1, PLAU, PLK1, PLK2, PLK4, PRKCD, PTK2, RAC2, RBL1, RPTOR, RRM2, S100A4, SERPINE1, SKP2, SLC2A4, SPI1, SPP1, TGFB1, TGFBR1, TNFRSF10B, TP53, TP73, ULK1, VEGFA
